Paper: PMC9476600
Source: Rummagene, which extracts columns of genes from supplementary tables. Genes are given as human symbols even where the study used another organism, and not in the table's order.

Column: fnagi-14-880576.nxml--Closest_gene
Caption: SLC39A13, and SPI1, which were considered as the shared genes between AD and glaucoma (**Table 2**)  Shared genes between AD and glaucomaAGBL2CELF1FAM180BMTCH2MYBPC3NDUFS3PSMC3PTPMT1RAPSNSLC39A13SPI1
Genes (9): CELF1, RAPSN, PTPMT1, SPI1, MTCH2, SLC39A13, NDUFS3, PSMC3, AGBL2

Column: fnagi-14-880576.nxml--Gene_name_abbreviation
Caption: SLC39A13, and SPI1, which were considered as the shared genes between AD and glaucoma (**Table 2**)  Shared genes between AD and glaucomaAGBL2CELF1FAM180BMTCH2MYBPC3NDUFS3PSMC3PTPMT1RAPSNSLC39A13SPI1
Genes (11): MYBPC3, AGBL2, NDUFS3, RAPSN, PSMC3, CELF1, MTCH2, PTPMT1, FAM180B, SPI1, SLC39A13
